Gene lists read by software from the paper's tables and supplementary files (Rummagene). Names were converted to human gene symbols, whatever the organism studied; row order is not kept.

Genes (18): ARPC3 BCOR CYP2E1 DUSP22 GIGYF2 IL2RA ISY1 KLC1 LRAT MYRF NEK8 PRKCA PTPRC SALL1 TRAF4 USP13 USP3 VCL
Column: 41598_2020_63572_MOESM3_ESM.xlsx-Biological_process-Genes
Caption: Table S2

Genes (6): CYP2E1 PRKCA PTPRC TRAF4 TTLL8 USP13
Column: 41598_2020_63572_MOESM3_ESM.xlsx-Molecular_function-Genes
Caption: Table S2

Genes (10): BMP7 HAUS7 HCN2 MED16 RPS6KA2 SHANK2 SLC44A5 THY1 TRMT1 TYMP
Column: 41598_2020_63572_MOESM4_ESM.xlsx-Molecular_function-Genes
Caption: Table S3

Genes (7): APOOL HAUS7 PIWIL2 RIMBP3 SHANK2 SNRPN THY1
Column: 41598_2020_63572_MOESM4_ESM.xlsx-Cellular_component-Genes
Caption: Table S3

Genes (79): ADAD2 APOOL ARPC3 ASS1 BCOR BGN BMP7 C14orf132 C1orf94 CDK17 CIMAP1B CKM COA8 COL18A1 CSMD2 CYP2E1 DUSP22 ELFN1 F2R FBXL6 FOXD4L5 FZD7 GASK1B GIGYF2 GNA11 GSE1 GUCA1A H2BC18 HAUS7 HCN2 IL2RA ISY1 ISY1-RAB43 KCNK9 KLC1 KRT86 LBX1 LRAT LYL1 MED16 MYRF NEK8 NEURL1B PGLYRP2 PIWIL2 POU4F3 PRKCA PTPRC RASSF5 RBM27 RHOBTB1 RIMBP3 RNF144A RPS6KA2 SALL1 SHANK2 SLC16A3 SLC44A5 SLC52A2 SNRPN SNURF SPMIP5 SPRN TBX3 THBS2 THY1 TMEM258 TOGARAM2 TRAF4 TRMT1 TTLL8 TYMP UEVLD USP13 USP3 VCL VIPR2 WTIP ZBTB16
Column: 41598_2020_63572_MOESM2_ESM.xlsx-S1_vs_S2_associated_gene_overla-FirstTableID
Caption: Table S1

Paper: PMC7162875
